Gene lists read by software from the paper's tables and supplementary files (Rummagene). Names were converted to human gene symbols, whatever the organism studied; row order is not kept.

Genes (6): C2, C3, C4A, C5, C6, C7
Column: ijerph-18-00841.nxml--Criterion; ijerph-18-00841.nxml--Adherence_to_the_WHO_Criteria
Caption: 0.001, C6 (OR 1.471; p = 0.001) and C7 (OR 1.288; p = 0.02) (**Table 6**)  Logistic regression parameters concerning the influence of skin-related conditions on the fulfilment of the WHO criteria as an effectAll criteria fulfilledC1C2C3C4C5C6C7

Paper: PMC7835780
